Gene lists read by software from the paper's tables and supplementary files (Rummagene). Names were converted to human gene symbols, whatever the organism studied; row order is not kept.

Genes (14): ACER1 ACER2 ACER3 ACTB ASAH1 ASAH2 CERS1 CERS2 CERS3 CERS4 CERS5 CERS6 SGMS1 SGMS2
Column: 41598_2023_Article_43557.nxml--Gene
Caption: Fisher Scientific. For cDNA synthesis, 2 µg of total RNA was used to yield **4**  List of oligonucleotide sequences used in the PCR reactions that were designed independentlyACTBCERS1CERS2CERS3CERS4CERS5CERS6ASAH1ASAH2ACER1ACER2ACER3SMS1SMS2

Paper: PMC10533536
